Paper: PMC6480247
Source: Rummagene, which extracts columns of genes from supplementary tables. Genes are given as human symbols even where the study used another organism, and not in the table's order.

Column: ijms-20-01695.nxml--Gene_Name
Caption: ZIKV-infected cells, nine of which were common in both CHIKV- and ZIKV- infected cells (**Table 1**)  Proteins with significantly up-regulated expression in CHIKV- and ZIKV-infected cellsMX1 *IFIT3 *IFIT1 *IFIT2ISG15 *DDX58 *STAT1 *OAS3 *SAMHD1 *HLA-BLAP3IFI35RNF213IFI16EIF2AK2 *HLA-APARP9PLSCR1SYNPO2DTX3LOAS1TRIM21MX2
Genes (14): DTX3L, HLA-A, HLA-B, IFI16, IFI35, IFIT2, LAP3, MX2, OAS1, PARP9, PLSCR1, RNF213, SYNPO2, TRIM21
